Gene lists read by software from the paper's tables and supplementary files (Rummagene). Names were converted to human gene symbols, whatever the organism studied; row order is not kept.

Genes (8): UGT1A4 OSBP2 UGT1A1 UGT1A7 UGT1A9 UGT2B7 UGT1A3 UGT1A8
Column: fphar-12-761814.nxml--Enzyme_sources
Caption: μM of ticagrelor-O-Glu, respectively, suggesting the IC50 values were between 10 and 100 μM (**Table 3**)  CYPs-selective metabolic pathways inhibition mediated by ticagrelor-O-GluCYP2B6CYP2C8CYP2C9CYP2C19CYP2D6CYP3A4

Genes (6): UGT1A1 UGT1A6 UGT1A3 UGT1A4 UGT1A9 UGT2B7
Column: fphar-12-761814.nxml--UGTs

Genes (6): CYP2C9 CYP2D6 CYP2C8 CYP3A4 CYP2B6 CYP2C19
Column: fphar-12-761814.nxml--CYPs

Genes (12): CYP2C19 UGT1A3 CYP2C8 UGT1A6 UGT1A9 CYP2C9 CYP2B6 CYP3A4 UGT2B7 UGT1A1 UGT1A4 CYP2D6
Column: Table1.DOCX-0-Enzymes
Caption: Click here for additional data file

Paper: PMC8552062
